Paper: PMC12553402
Source: Rummagene, which extracts columns of genes from supplementary tables. Genes are given as human symbols even where the study used another organism, and not in the table's order.

Column: JIMD-48-0-s004.docx-0-Gene
Genes (17): AQP1, AQP2, CDH1, COL1A1, FBN1, FGF21, FN1, FOXC2, GAPDH, HAVCR1, LCN2, SNAI1, TGFB1, TGFB2, TNC, TWIST1, VIM
